Paper: PMC13722792
Gene lists read by software from the paper's tables and supplementary files (Rummagene). Names were converted to human gene symbols, whatever the organism studied; row order is not kept.

Column: JCMM-30-e71421-s006.xlsx-Sheet1-cuproptosis-related_genes_CRGs
Genes (68): DLD, PDHA1, NFAT5, NLRP3, ARID1A, H3C1, UBE2D1, GPX4, SLC31A1, SLC30A7, HSPD1, CCS, NLRP2, C6orf136, ATP7B, MTF1, TYR, APC, DLST, LIAS, DBH, PDK1, DKC1, SLC25A3, FDX1, ULK1, AOC3, GLS, UBE2D2, CD274, SCO1, DBT, KRT6B, ATOX1, COA6, PPP1R15A, VEGFA, TAX1BP1, SLC31A2, SQSTM1, CBX2, MAP2K2, NFE2L2, UBE2D3, METTL3, CP, RHBDL2, CALCOCO2, PDE3B, SLC30A1, CDKN2A, PDHX, SLC27A5, GAD1, SERPINE1, COX17, PDHB, DLAT, SF3B1, ULK2, LIPT1, UBE2D4, MAP2K1, SOD1, NLRP7, GCSH, HMGB1, ATP7A

Column: JCMM-30-e71421-s005.xlsx-Sheet1-Unnamed_1
Genes (7): SLC31A1, GAPDH, CP, FDX1, DBT, PDK1, HSPA1A

Column: JCMM-30-e71421-s001.xlsx-Sheet1-Target_protein
Genes (8): PDK1, FDX1, CP, HSPA1A, DLAT, DBT, GAPDH, SLC31A1

Column: JCMM-30-e71421-s007.xlsx-Sheet1-Discovery_cohort
Genes (12): CP, DBT, PDK1, CCS, ATP7A, SERPINE1, HMGB1, VEGFA, SLC31A1, SLC31A2, SOD1, SQSTM1
